Source: Rummagene, which extracts columns of genes from supplementary tables. Genes are given as human symbols even where the study used another organism, and not in the table's order.

Genes (32): HSPA9 KRT5 VIM KRT2 PDIA3 H1-6 LGALS1 ACTB ALB CANX HSPA5 SEC61B KRT1 OVGP1 ACTA1 S100A11 PRSS1 MYH9 ZKSCAN2 ATP5F1A KRT10 TMOD3 ANXA2 LMNA KRT17 NOP56 KRT76 ACTA2 KRT78 HNRNPA3 MYL6 ANXA1
Column: 41419_2021_4239_MOESM1_ESM.docx-0-Protein
Caption: was extremely rapid, being effectively complete within 2 min (Fig. 4a and Supplementary Movie **1**)  Supplementary Materials

Genes (29): RBBP8 KRT77 MGST1 PCDHB13 PLEC HSPA8 AHNAK STX1A IGH CALR TM4SF1 ITPRID2 HSPE1 MDH2 SPECC1 HNRNPF KRT16 TNRC18 SLC7A5 ATP5F1B YBX1 SNX19 P4HB HSP90B1 KRT14 EEF1A1 SERPINH1 HSPD1 ATP5F1C
Column: 41419_2021_4239_MOESM1_ESM.docx-0-Protein_1
Caption: was extremely rapid, being effectively complete within 2 min (Fig. 4a and Supplementary Movie **1**)  Supplementary Materials

Paper: PMC8536684
